Gene lists read by software from the paper's tables and supplementary files (Rummagene). Names were converted to human gene symbols, whatever the organism studied; row order is not kept.

Genes (11): MT1A MT1B MT1E MT1F MT1G MT1H MT1M MT1X MT2A MT3 MT4
Column: genes-13-01028.nxml--HGNC_ID_Gene
Caption: Applied Biosystems™ by Thermo Fisher Scientific, which can accommodate 12 genes and 4 controls (**Table 2**)  Design of each plate with the genes to be studied and the controls. We worked with GAPDH, 18S, and HPRT1 because these are the endogenous genes that have been used in similar patients in other publications. Because there were two gaps left on the plate, we decided to introduce the endogenous B-Actin and repeat the MT1F to ensure that it was not downregulatedMTDMT1KMT-1lGIFMTIV

Genes (14): ACTB GAPDH HPRT1 MT1A MT1B MT1E MT1F MT1G MT1H MT1M MT1X MT2A MT3 MT4
Column: genes-13-01028.nxml--Approved_Symbol

Paper: PMC9222908
